Gene lists read by software from the paper's tables and supplementary files (Rummagene). Names were converted to human gene symbols, whatever the organism studied; row order is not kept.

Genes (13): OTOA, COCH, P2RX2, COL11A1, ATP2B2, SLC12A2, ADCY1, TJP2, CCDC50, WBP2, LRTOMT, KCNQ4, MAP1B
Column: zoad045_suppl_supplementary_table_s9.xlsx-rMATs-hearing-loss_deafness_genes

Genes (1088): FAM199X, SLC22A6, STK24, NARF, KYAT1, CDH23, CPZ, NDNF, HELZ2, NAV3, SPPL2A, ASCC2, UBA3, VPS13B, MYO1G, MTUS1, PACS2, LMBRD1, ZYG11B, COMMD3, LAMB2, DIS3, FRMD4A, ACOT7, CHD1, LRRCC1, MYBPC2, HAUS6, ZNF582, MED21, DNAH10, HUS1, FMNL3, CNTNAP4, SHPRH, FBXO11, LRIG2, BOD1L1, RAPH1, PAFAH1B3, RGMB, RWDD3, SPDL1, NTAN1, SLC4A7, USP24, MAST1, MTHFD2, SLC29A1, ZMYM4, RPL11, PGAP1, APLF, NF1, CTSH, CCM2, PARP4, ZMYND12, DENND6A, TOP2B, VRK2, BPHL, LGR5, TENM3, PTPRJ, ITGA5, DTX3L, ABCB1, ANKRD27, FMNL2, RRM1, CSN2, DAB1, SPATA13, NKRF, MMUT, SREK1IP1, NFKBIZ, ERG, NFIC, MTPAP, CERCAM, PI4KA, OTUD3, RFTN1, MTMR3, ZNF264, FANCA, TNKS, LAMC3, MYO6, CADM3, CFDP1, WAS, TSKU, SLC44A1, MCOLN3, NIPBL, MET, GARNL3, GGA3, AURKB, LOXL3, IRAG2, ERI1, RASGEF1C, FOCAD, FLNB, SPTA1, VWF, TACC2, ARFGEF1, ORC6, ADA, JKAMP, MAP2K3, DYNC1H1, NBAS, STRN, MED25, NAV1, TRPM7, ZNF605, RPS6KA6, NUP133, NPNT, CYP4B1, MAPK13, MAP3K3, SBF2, ABCA4, CEP63, ENTPD4, CFAP210, AGGF1, FAM131B, PEX14, CD109, CEPT1, LONRF1, NT5C3B, NEK1, COL5A3, METTL17, XDH, USP9X, DARS1, MAN2A1, TSPAN15, COL6A2, TBL1XR1, DMXL2, CERKL, TRAPPC8, MSH5, NEMF, SNUPN, RAB2A, CCT2, SLAIN1, SUCLG2, DUSP23, SUGT1, CNTNAP5, KMT2D, MBD5, FANCE, DENND5B, MTOR, PKD1, SGIP1, RTEL1, BCAT2, CASP8, MTMR2, RP9, HOOK1, SLC9A2, LYNX1, PRUNE2, ZBTB11, MYCBP2, MDN1, BICD1, MYBPH, VWA7, SNX25, IPO8, GOLGA4, UBA2, MMD2, ADAM23, SYNE2, KALRN, PTPRM, AHR, C1GALT1, HDAC7, CEP78, DHODH, CCDC50, FBXO10, GNL3, DYSF, CDH11, TRA2A, ERP44, B4GALT5, SCP2, RNLS, TAF15, PIGN, VCAN, TMCO6, LSM3, ZNF541, CACFD1, KDM3B, CDH2, ITGB3, MIGA1, FAM161A, OLA1, RSPH1, BTAF1, RPH3AL, CCDC80, ACACB, WDFY3, PUS7, SND1, RAB12, CLIP1, VPS50, MROH8, RFX5, PCM1, TNFRSF11B, OTOGL, SLC9A3, PRRC2B, RAB3C, NRG1, SPG11, FAM221B, ZMAT2, RBM25, OTUB2, ZNF568, MSL3, WDR17, PDIA3, ARRDC2, TMEM151B, CFD, TEP1, ACVR1B, ITIH5, LRRC73, COL1A1, HSD17B10, WDR62, PKD2, PRDM2, GSAP, TRPM2, RMDN3, MEMO1, CFB, SZT2, KCTD18, COL7A1, FMO5, BDP1, AP2B1, GUF1, SLC4A11, MOB1A, SEC24B, LAMA5, KLC3, TMEM234, SNRNP48, CGN, NOTCH1, NR1D2, MSANTD2, RXRA, YIPF3, SLC1A4, CACNA2D3, N4BP2L2, EED, PRPF40B, BMP2K, BLTP2, ERAP1, NEK4, DPM2, KIAA0319L, SLC35G1, SVIL, ATAT1, TACO1, GRID2, ENPP1, MYH4, NPR1, NRXN1, SPATA7, SDR39U1, RIN2, STK32C, CCDC91, TET2, MYCL, RUNDC3B, KIF13B, GYG1, CYP2J2, REXO5, CA6, RNF10, DGUOK, DMTN, SRCAP, RHCG, ADGRG2, TTC3, ATP13A5, MCF2, CCDC88B, DOP1A, ZNF304, PALM, MAST3, NUP205, PLXDC1, POLR1A, CHD6, ZGRF1, TMC1, TAMM41, HDAC2, TTN, TNRC6B, GALNT14, FIP1L1, TMEM62, SMARCA2, SLC18A2, INPP4B, UACA, AFG1L, ARPIN, HSP90B1, RABEP1, NBEAL2, DLC1, NIPAL2, PALM2AKAP2, CACNA1C, KLC1, CSPG4, DGKD, FGD5, TLE1, CFAP46, RPL18, PPP2R2D, PADI1, BCOR, NADK2, HLTF, SKIC2, KCNQ1, HP, ENOPH1, OBI1, OSBPL7, LGALS8, PLEK2, ABCA1, ITGA8, MYO16, CDNF, ESPN, SH3GLB1, BTK, ARID4A, MACO1, ARAP1, AFAP1L1, AEBP1, CEP112, OTOG, PCCA, RBMS3, IQGAP1, ANAPC5, USF2, ROCK2, PPP4R3A, PCNX3, ZFX, KPNA5, MTMR6, TET3, PIKFYVE, FAM3A, GON4L, DOCK6, AOX1, HDGFL2, ANKRD42, CHD8, LRBA, CEP192, RIOX2, GATM, CLIP3, YPEL3, ASF1B, MTA1, STK39, BSN, NCAPG, PARP11, RBM33, TNNI3, AGTPBP1, SACK1D, RELN, TBC1D12, INTS6, PIK3C2B, CD164L2, MMEL1, ATG4B, CCDC186, GOLGA2, MED12L, TGS1, MYH2, RTN1, TENM4, UTP20, PIAS3, ANO3, ABCC8, MAPK8IP3, AGO3, MARVELD2, ABCC10, STK33, LAMB3, USO1, RAF1, RPL22L1, EFHB, PHLDB3, SCAF8, SERPINB10, SPINT1, TEFM, ATP8A1, UNC13C, IREB2, CAST, ACAD11, PHF14, MRC1, SWT1, CHN1, ME1, LIMS1, ADAM33, SEC24A, CNOT12, CTPS2, PEX5, CFAP251, DSCAM, ZNF236, HEATR1, TNK2, RDH16, SH3KBP1, PPP6R2, POLR1H, MRS2, FHDC1, DOCK10, GRID2IP, NEO1, FNDC5, F5, SLC4A5, COL4A3, MYCBPAP, EP400, MBD4, STX18, RAPGEF1, RDX, ITPR2, EPHA7, PTTG1, NCAM2, GTF2IRD1, SUGP1, PKN2, ZC3HAV1, RHOBTB3, PSMB10, DUT, AGRN, NKD1, ITGB5, GMPS, FBXO22, KCNQ4, PTPRQ, SKAP2, ACCS, ZNF777, IFT74, EWSR1, MPI, HEXB, HERC1, CEP290, ACOX2, PTPRF, STT3B, EFHC1, NPTX2, SBNO1, HPS1, DNAJC1, HPS3, METAP1D, FASTK, MMP9, WDR36, ERICH1, CCNL1, NT5DC3, VWA2, PMPCB, PITPNM3, ANKS6, ACAP1, DCHS1, ATXN10, LRP1B, ZNF292, PADI4, ARSD, QSER1, DNAJB6, UBR5, TRPC3, OPA1, NUP98, ARHGAP28, LRCH2, PAPSS2, DZIP1, SCLY, SFPQ, QSOX2, MARK4, TMEM63B, B4GALT1, KCTD6, TNNI2, FGF11, NPAS3, CTC1, FAT1, METTL24, TMC4, TMEM135, SUPV3L1, NKAPD1, SPTAN1, SENP6, LAMA4, NAPEPLD, CCDC102A, SLC60A2, TCERG1, KISS1R, VIRMA, SMC6, EVL, PHAF1, TUBE1, SERPINB2, MARCHF1, PYM1, STOX1, PASK, SERINC2, TCEA3, ENTPD5, TRPC1, EIF3D, DHX40, NMRAL1, ZFYVE9, PTPN7, CD44, SELENOW, ATP6V1H, CDC45, CPT2, NCBP3, CCDC13, POLR2F, PITRM1, PTPRS, ALKBH6, ITGA4, PTPN4, ARAP3, DDX19B, HSPG2, BLTP1, CFAP61, TJP2, HLA-DMB, PER3, LSM7, GRIP2, EFNA5, FRY, ZNF263, P2RX7, RPL35, LRRC9, PRKD1, CPD, TRIP11, EPS8L2, RPL7, ATP1A1, TRMT44, CDK5RAP2, SLC12A2, AACS, CHKA, RAPGEF5, PIM2, PTPRK, SPAG5, EIF3I, ZFAND6, UBASH3B, DMBT1, SEL1L3, CCDC88A, AMOTL1, ATP2C2, CREM, BRCA2, MAP3K4, WDR44, SEMA3D, DLD, RPS8, BIRC6, ZMYND8, BICDL1, ATXN2, CHD7, YLPM1, SP110, HDAC4, APC, KAT5, RBBP8, URB1, ZFAND1, SMARCA1, ABCD3, CALR, EIF2D, HSPA4, SLC9A6, SLC15A2, LACTB, PREP, ITGA2, HNRNPL, IDE, NFE2L3, LONRF2, KIAA0825, CCDC112, AP1G1, SYNE3, FMN2, RICTOR, SMURF1, LRCH3, KREMEN1, EPB41L4B, ENO2, STARD13, DCAF10, SMARCAD1, CRYBG1, BAHCC1, MYL1, PLXND1, SLC12A7, FAM184A, CPT1A, HEATR5A, BCAM, FAM76A, BEND5, AGPS, TUBGCP5, ACTN2, MPV17, SDCCAG8, GPR137B, EIF3J, NCAPD2, TM9SF4, POLR2J, REV3L, HECTD1, NSRP1, CARD14, CCNI2, IPO7, VEZT, ATG16L2, KCNN2, DDX19A, USP28, CD2AP, THBS2, RUSF1, ZNF699, LIN52, LIFR, RYR2, ASAP3, TET1, AP2A1, FCF1, CDT1, GSE1, WNT9A, ADCY4, UTRN, PLS3, VPS37A, PRR12, EMSY, MORC4, EEF2KMT, SHANK2, SNX4, MEF2A, PHB2, CROCC, CRYBG3, LAMA3, NDUFS7, MAP7D2, FGD6, LARP1B, TAF5, CCNA2, UBQLN1, DPP7, TAF4B, TSLIG3A, PLCE1, MYO15B, FXR1, MYO5B, USP14, CD163, AP1M2, JAG1, COL5A1, PDE8B, RCC1L, CACNA1D, PYCR2, CTH, DLG1, TIE1, UBXN11, PHIP, PIEZO1, FLT1, ARHGEF11, ZFAND3, PES1, SDHAF3, POLD1, RPN2, PRKX, LAMB1, KLHL40, YTHDF1, SGK1, CCDC77, PTPRG, MYO5A, TARS3, HECW2, MYO7A, KIF20A, TONSL, AGL, PRXL2B, FLNC, AKAP7, ABCA13, SCN7A, SYTL2, ZNF106, ATOX1, SMCHD1, SLC9A5, HK3, XIAP, SFXN2, ITPR3, DCLK1, CACNA1E, KRI1, PTGIS, UBA6, CACNA2D1, MSH2, CADPS2, STX16, SLC30A3, ALG1, PDZD2, SDAD1, TUBD1, RRP1B, IFI30, SAMD4A, CDC73, PDAP1, TDRD7, SPAST, GULP1, CLPTM1L, COL12A1, RGS12, WDPCP, SH3TC2, PRKCQ, GCC2, DNHD1, PCLO, ATRX, PIK3AP1, ABHD4, PNPLA8, ADAMTS20, KNSTRN, MAP3K15, PUS10, DMAC2, B9D1, PLCL1, PARVG, TCF7L2, ELAPOR1, PEX1, HROB, GK5, DYRK3, UNCX, GCN1, SMARCA5, AASDH, CASZ1, EVI5, GPR137C, CPSF1, PDK4, RALGAPA1, IFI44, STOX2, GCFC2, OMA1, CEP85L, TPP2, SNX7, SNED1, ZMYND10, ARHGEF26, WEE1, CCDC17, SETX, CTNNAL1, PRKACB, SLTM, ITSN2, PPP4R1, NME7, RHPN2, GRM7, IRAK1, EIF4G3, ADAM22, TJP1, TNRC18, LLGL2, ABCC9, ITGAL, ERCC6, NGDN, RPS24, CCDC81, F3, PUDP, WWC1, TAF4, NALCN, CFAP20DC, WNT16, PLCG2, ZSCAN20, ZW10, NCAPH, EEF1G, APAF1, SRD5A3, DROSHA, PPP4R4, CCNE1, TTYH1, MINAR1, IMMT, CPAMD8, MAP3K21, TSC2, ANTXR2, KIF21A, TBC1D32, LENG8, MMP25, VEGFB, CACNA1G, GOLGB1, PUS1, LDLRAD4, MARK1, PFDN4, MYO10, PGGHG, CARMIL1, COL11A1, PRG4, CDON, ZNF570, SPAG9, CDC16, LRP2, ADGRB1, DNASE1, NDUFAF7, ACAD10, ZNF335, PHC3, KIAA1549, CDAN1, MMP8, CAND2, MYOM2, CSPP1, PSMC3, TTC21B, PRMT3, MYO1D, THOC2, GREB1L, TPM2, PPP2R5A, EPHA8, GIT2, NOL10, IRX6, DOCK7, SLCO2B1, ABCA7, IPO5, PTPRR, AMPH, USF1, TPR, RGS9, CIDEB, KLHL29, GPX1, EXOC2, RANBP3, PLA2G7, VTA1, C2CD5, CPLANE1, COL4A1, CHD9, ARHGAP42, ATP8B4, BICD2, JAM3, KCNH4, ATP10D, MSANTD1, IDUA, USP25, ITGAV, ARHGAP30, NPEPPS, LTO1, ANLN, FHOD3, TLL1, TRAF3IP3, CCDC69, MAP1A, TMX3, TNFRSF14, SYPL2, MTMR11, SPHKAP, EDN1, INSIG2, TAF1, AK9, IQSEC3, CORIN, KCNN4, ATP8A2, FAM169A, FHIP2A, KDM5A, MTHFD1L, CLTC, TRPM6, GARS1, PTPRU, RDH11, NID2, CP, ARMC9, BSDC1, MON2, NOCT, WARS1, DDX10, GMIP, SPOUT1, STT3A, TTC23, GMDS, FAT4, RUVBL2, INPPL1, SP3, POLM, MSI1, LETM1, ANKRD13A, ELP1, TEAD3, NPC1, KMT2C, PKD1L3, ABHD14B, FN1
Column: zoad045_suppl_supplementary_table_s9.xlsx-DEU-gene

Genes (19): BDP1, MYO6, TMC1, KCNQ4, OTOG, MYO7A, ESPN, COL11A1, SLC12A2, TJP2, OTOGL, PTPRQ, EPS8L2, CCDC50, MARVELD2, CDH23, RDX, DMXL2, MET
Column: zoad045_suppl_supplementary_table_s9.xlsx-DEU-hearing-loss_deafness_genes

Genes (1422): MTDH, DNAJC14, HNRNPC, DCTN1, RALGDS, FEZ2, TAMM41, LPCAT4, CAMK2B, ADAM23, SLC22A5, NBN, PHYHD1, AGRN, ATP11B, RTN3, CHD9, TLE5, LENG8, METTL9, MAP2K4, OSGEP, TTLL5, PRXL2C, ERG, NFKBIZ, ZMYM4, CDK19, MAP2K3, PSKH1, PES1, PUS7, ROBO2, CCNL1, CDH2, EPB41L4B, UBE3C, INTS11, AUP1, SMURF1, ZMYND11, RBM5, BABAM1, KIF16B, CLIP3, VCAM1, CCDC88A, ATP6V1H, PAIP2, STK39, POLR2F, PTTG1, PAPOLA, NF1, KDM4A, SRC, IREB2, ANKZF1, PPOX, MTA1, GFOD2, SLC44A2, DNM1L, PRRC2B, APPL1, COL5A1, ZNF106, VWA7, TRAF3IP3, ARFGEF1, IL16, GRAMD1A, MYO9B, TPM2, RTEL1, RAD21, ACOT7, SEPHS1, MBOAT2, KIAA1217, INTS13, EIF3D, TACC2, KDM6A, LAS1L, MAP7D2, ATPAF1, PHIP, USP32, RSRP1, METTL17, AMOTL1, CKB, PMPCB, NT5C2, SF3B2, CD2AP, SPOUT1, DENND4A, STRN3, NGDN, DIPK1B, VEGFA, TRIM9, PER3, SLC1A4, ATP8A2, ABCF3, APLF, EML3, TBC1D32, CPZ, BSDC1, SCFD1, NUDCD3, PRSS36, SETX, PPP2R2B, XRCC6, APMAP, CACNA1D, EFR3A, MPZ, PIGO, DENND10, EPS8L2, TNFSF12, WDR18, POGZ, TP53BP1, ZNF292, TNIK, NSD3, LGALS8, AP1M2, ZFAND6, OGG1, CLASP2, RANBP3L, MAPT, MTMR6, IFT74, MARCHF7, TRAPPC14, PHTF1, SYT12, WDFY3, GABPB2, NIPAL2, COL12A1, TOMM34, NFE2L1, ALDH3A2, DNAAF10, MSH2, GTF2I, FBXW4, ESCO1, CAP1, ARHGAP28, VTI1B, SLC6A13, HUS1, CACNA2D3, KIFAP3, IPO9, RETREG3, SRSF11, ATP1A1, KHNYN, NSD1, PDS5B, HSPBAP1, GMPS, FANCE, MFSD11, ABLIM1, RPS6KA6, CRELD1, RBFOX1, PHLDB2, PNP, PDPR, DOCK9, PICALM, RDX, ADAM15, SFXN2, PPFIA4, RTKN, CCDC61, SYNJ1, BRPF1, ATG4B, CLSTN1, PSMB1, HACE1, LIG3, FN1, TUT7, SLCO1C1, KPNA5, VPS11, SDR39U1, RBM10, HLF, TNRC6B, SPPL2A, PPM1H, PALM2AKAP2, SLC66A2, BBS7, PTGDS, KTN1, ADD1, LSM14A, DRC4, HDDC2, ZNF263, PREP, DAZAP1, TUBGCP2, CALB1, PLEKHJ1, TSC2, DHDH, PAPSS1, CPSF7, PPID, NKAPD1, ADGRL3, CIPC, EMSY, FGFR4, SMYD2, BCAM, TTC3, AGO1, PHF20, SPHKAP, FLII, TSPOAP1, HSP90B1, AASDH, VIRMA, NAPEPLD, RTN4, PEX1, AHI1, IZUMO4, NDUFAF5, MAP4, CCDC136, PTPRU, STT3B, ATG2B, NUP98, ITGB5, ABCC5, MAPK8IP3, ATP6V1E1, SDCCAG8, CFAP20DC, FBH1, PKN2, STT3A, PLEKHB2, TTC21B, SFPQ, ACAD10, NDFIP1, ABHD4, KIF2A, COL4A1, PRKACB, SAMD14, CPD, IFI30, ACIN1, SETD6, FUT8, CRCP, GSE1, KARS1, RNASEH2A, CTNNAL1, HNRNPUL2, ATG13, BBS4, RRM1, SLC29A1, QKI, RHOT1, POLR2D, ANKRD39, MOCOS, PAM, DAZAP2, PHF20L1, HDAC7, TNS1, SND1, TPP2, AIF1L, FRY, OXNAD1, ITGA8, MYRF, BTK, HUWE1, TMEM234, WDR48, RPL18, NUMB, GLT8D1, UBR2, KALRN, ZNF140, CHD7, SHF, FXR1, SPATA13, SMARCA1, SLC4A7, NDRG2, ADAM22, MMUT, PTS, APBB3, ATXN10, ATP11C, ARHGAP12, RDH16, OTUD6B, CALR, PRPF3, USO1, PI4KA, NME9, IMMT, GINS2, PPRC1, AP3S1, EZH2, MAP1B, TEP1, RPRD1B, NUP133, PHF11, SRM, HDGFL2, RPL18A, TMEM62, USP14, BCAS1, FMNL2, SRGAP2, PHF21A, PFKP, DYNC1I2, SMPD2, TMEM141, ALDOC, PSAP, SYDE1, SYNE1, COG1, OSBPL1A, TMX3, PFKFB2, IDE, AGPS, YARS1, IQCE, JKAMP, SELENOW, TM9SF4, DYNC1H1, CD74, CEP95, ARHGEF11, SPEN, VPS16, MAG, KCNH4, ATF1, CEPT1, AMPH, PLS3, DNTTIP2, MMD2, YWHAQ, MRPS2, ACAP2, MIB2, PRRC2C, CHKA, GOLGA4, CIMIP2B, RTN1, HYCC1, THOC1, BCLAF1, MAST1, RDH11, GPATCH8, OSBPL6, CLIP1, PHB2, GCLC, PIK3C2B, MTSS2, UCKL1, CSPP1, BLVRA, RPL28, CHN1, THAP7, PLCH2, KMT2C, OPA1, IDUA, NUMA1, CCDC171, ACTR3B, MDN1, TSPAN2, PHKB, NASP, CCDC17, CPT1A, TCF7L2, ATP6V0B, GASK1A, NCBP3, MBIP, LIN52, RBSN, AKAP7, PCM1, CNOT1, ANKRD29, GMPR2, PRKCZ, SRP19, SPATA7, CLNS1A, NQO2, CERK, MEAF6, CDV3, PRUNE2, BTRC, USP44, NPTN, CLCA2, KIAA0319L, ANK3, POU2F1, TPT1, ANXA7, IPO8, PLLP, PEX26, MYL6, HECTD1, EEF1G, CALU, SCLY, ATP6V0A1, ABLIM2, MFF, YTHDF1, PAFAH1B1, PPP2R5A, DLD, NTM, TUBE1, LRP2, GABBR1, GGT7, EVL, OMA1, NSRP1, ADCK5, ANXA4, RANBP3, BCAT2, EVI5, YBX1, ATAT1, STAG2, RAPGEF6, TIA1, FAM76A, MINDY2, DLG1, TRPC3, TSC22D1, RABL6, FLNB, TRIP11, ABI1, UBE2V1, KIF1A, TMEM17, CDADC1, ASAP3, RHPN2, ERICH1, AFDN, SUPT5H, SH3KBP1, UBE3A, CORO6, PPP2R2D, MIGA1, PREB, BRD9, FOXN3, PCCA, OTUD3, MTHFR, EIF3J, CRYBG3, RUSC2, NCAPD2, MAPRE1, METTL23, DENND4C, TMEM135, SLTM, KRI1, AP1G1, ARRB2, AHCYL1, RNF216, PRDM2, PRKRA, AMN1, AK2, SEZ6, ARHGEF4, RCBTB1, SH3GLB2, TAF1B, SGIP1, CEP44, ETV1, DTYMK, EXOSC8, SNX19, PBRM1, STOX2, TCF4, GCN1, MTX2, CEP250, ESRRA, FADS1, HNRNPA2B1, UTRN, STK24, SNX3, ANGEL2, CLCC1, ZFX, KDM5A, CCNDBP1, ACSL6, CLASP1, ANK2, SCG5, PTGIS, VPS13C, WBP2, DTX2, PITPNM1, UPF3A, MTUS1, CACNA1E, TMEM68, SAXO6, PPP4R4, CIRBP, DRC1, GULP1, WDR54, KDM3B, GGA1, SORBS2, KIAA0232, EIPR1, PEX14, PIAS2, ATXN2, PSME4, SORBS3, MACF1, ATP2B2, B9D1, ECI2, LAMP1, COASY, DMPK, RBM34, HMBS, EIF3I, AP2A1, FAIM2, ELOVL6, SLC12A2, NEK4, WSCD1, GTF2IRD1, POLL, SLC9A6, ANO3, SYNRG, ITFG2, DHX57, NBR1, MBNL2, BLOC1S6, TUBGCP5, NPRL2, TRNAU1AP, SHANK2, ARID5A, PRR5, CD82, SEMA4C, ARAF, PCLO, CEP63, DNAJB6, ACTR2, INTS6, COMMD9, PHF14, RAPGEF1, SLC2A11, PAX6, TNK2, NR2C1, CAMK1, ME1, ARHGEF28, TCERG1, ZNF251, SCARA3, LIFR, CDK5RAP2, SIRT2, SP4, GOLGB1, DHODH, ABHD14B, GPN3, NT5DC3, MICAL3, PTGR2, GUK1, TBCE, CRTC1, UBA3, ACTN4, GPATCH2L, WDR59, AAK1, PPP6R3, DMTF1, BLTP2, PTPRS, EGLN2, PROS1, PDIA3, TNS2, SLC29A2, MTPAP, EML5, USP9X, PCF11, TCEA2, KIDINS220, EMC2, ANKS3, RELN, COMMD3, FNBP1, SRRM1, ABCC10, LLGL2, FAXC, SF1, SLC30A9, OBI1, EPB41L1, USP7, PRPF19, TEFM, CCNH, RUSF1, CTH, ATAD1, NAPG, GUSB, UBTF, TNPO2, LARP1B, CDO1, AGTRAP, SNX14, SUGP1, NMRAL1, PRPF40B, YPEL3, SFXN3, SFXN5, GGCX, YIPF3, NUP54, RBBP6, R3HDM2, MEMO1, CARS2, GARNL3, MBD4, WARS1, MPV17, ATG16L2, TNFRSF11B, SSBP4, RUVBL1, PITRM1, SREK1IP1, TSKU, SNAP29, NARF, CLK4, ZUP1, ERCC3, SLCO2B1, SPAG9, PPM1K, SMOX, ITFG1, TFG, ANAPC4, SYNE2, ADGRL2, BPTF, TEX2, LTO1, PLA2G7, PARVG, BCAN, NOP56, TPM3, PDK4, ZNF667, MBNL1, USF2, SMIM29, HPS3, TSPAN15, ORC6, ATP13A5, PIAS3, MTMR1, N4BP1, SMARCA2, ANLN, PDLIM7, GDPD1, TAF5, P2RX2, STX12, PRPF40A, SCMH1, HNRNPH1, RPL5, EWSR1, RBM33, SPARC, TRMT44, LAMB1, YTHDC2, MRS2, NOSIP, RAB2B, SYBU, SGK3, TXNL4A, PKM, SPTAN1, ERI1, BPHL, ITIH5, SLC11A1, PRPF39, MSL3, NEK1, ANKS1B, GORAB, TRIP12, MPDZ, SRD5A3, HEATR5A, ELMO1, GCC2, PUS1, GABRA6, B4GALT1, KREMEN1, CTNND1, KASH5, KIZ, VHL, RIC3, PPP4R1, ICA1, CADM3, MTMR2, SYTL2, LMBRD1, CDK5RAP1, FANCA, NPC1, MCAM, CDK16, STX16, SIPA1L2, NUDT16L1, PPWD1, MTHFD1L, ANAPC5, FOXP4, EPB41L2, PNPLA8, RPH3AL, EML4, EPS15, USF1, MKS1, NDRG4, ZNF605, BDP1, CEP70, NT5C3B, GIT2, POLR2E, PRKAA1, STX10, DDHD2, ARHGEF40, SIRT7, SNRPN, DPEP1, CHD1, GOLGA2, PXK, ZFAND1, EPRS1, FAM131B, ANKMY2, UBA2, MAD1L1, RAD23A, NUBP2, MTRF1, SP3, ENOPH1, SMPD4, CHD8, RUNDC3B, KANSL2, KCNK10, PEX5, NSMCE2, LLGL1, PRKAG1, BICDL1, TMCO6, SLC4A5, TACC1, RAB31, VPS28, RGS12, SMARCE1, TTYH1, ZMPSTE24, AKAP8L, FAM13B, F3, AGGF1, USP15, FNBP4, UBAP2L, FMNL3, MED25, PSMC3, CEP112, KAT5, TRMT1, APP, SVIL, DPAGT1, VEZT, NDUFAF6, DMXL2, ZYG11B, SLC13A3, POLR1A, ZNF570, RAB7B, AFG1L, CDAN1, GINS1, SLC19A1, KCTD18, MSANTD1, ARAP1, RHEB, DPP7, CROCC, PCYT2, SGTA, ABCF1, ZFP91, DDX10, URB1, TECR, GPHN, GFM2, SUGP2, TBC1D9B, GK5, KIF22, NIPSNAP1, NAA35, WSB1, COCH, CFDP1, NTAN1, AURKB, COPS8, CARMIL1, SIRT1, PPFIA2, DOCK7, APLP1, CCM2, FGF11, TRAK1, ABCB1, SPHK1, NEMF, TRMT10A, PPFIBP1, SDAD1, GYG1, ATG4A, NPEPPS, VPS37A, CDC42BPA, PIKFYVE, WDR44, DGKZ, ZNF227, NRXN2, FAHD2A, NAV3, PHKG2, CSRP2, METAP1D, AP1S2, POLR2C, ZMAT2, HHATL, STARD10, ANKS1A, HERC1, KIF1B, TBL1XR1, FAT1, GTF2H4, PPP2R1B, VTA1, ATXN7L2, NDUFS7, SMARCAD1, ARHGAP21, BAG6, VPS41, FAM216A, CEP290, TVP23A, MMP9, MYO6, BAZ2B, HECW2, ARHGAP45, TNPO1, TONSL, EHHADH, MORN1, LRP1B, SCN4B, DHX40, CASD1, CLTC, USP48, CREM, DMXL1, LCA5, NEURL4, BARD1, ZNF362, YY1, AGAP3, PPP1R12A, TMEM266, ANKRD28, CNOT3, CFB, NRG1, EGFL7, SMARCC2, INPP4B, USP24, CNOT2, BBX, LYPLAL1, DBN1, BORCS7, DARS1, MAP4K4, THUMPD2, PLOD3, AFAP1, APC, ZMIZ1, SENP6, MYCBP2, ATP11A, NAA16, SSX2IP, RBM25, ABCA13, QTMAN, SLC24A5, N4BP2L2, DMTN, DDX50, LRRC41, CCDC186, MPI, NBEAL2, SLC60A1, PRRG2, SUN1, GLRX3, TRAPPC8, HELQ, CD47, CCT2, ERP44, ATPAF2, ATP6V1C1, GTF3C5, RYR2, ACAA1, MED12L, ARHGAP42, HDAC3, UBQLN1, UACA, IRAK1, TJP2, ITSN2, KIF21A, MTFR1, DZIP1, TOP2B, ZNF335, TSTD2, PHF10, SNX17, PLXNB2, HINT2, PRMT9, RNF10, FBXW5, ARID4A, FBXO22, STK10, TRMU, TCF25, LRRK2, NFIC, NGB, CD200, HERPUD1, SIRAL1, ARSD, ATP8A1, MARK3, FAM184A, UBAP2, MTG2, ENPP2, CUL2, RUVBL2, RPN2, NEO1, TNNT1, LSM14B, GYS1, PARP4, LRRFIP2, FHOD3, SEMA6D, PGAP1, EIF2D, HLTF, VCAN, MCM4, GRID2, ASH1L, CERT1, TRIO, HAGH, AGTPBP1, PPP6R2, BABAM2, DROSHA, FAM133B, IL17RC, C2CD5, PCBP4, CA9, COMMD7, SNX7, ILF3, PAFAH1B3, LSM7, IPO13, VARS2, RAB18, EPHA8, SSB, PLXDC1, MAN1C1, RAB37, NAA25, ABITRAM, HSPA4, RICTOR, FASTK, TLCD3B, GUF1, SLC4A11, PPIP5K1, ALKBH6, GARS1, FKBP1A, TOE1, PROM2, DHX29, LMBR1, BECN1, PLCG1, ATXN7L1, TSNAX, SCARB1, ABCA7, ST6GALNAC6, ZMYND8, SMARCA5, INPP5E, VPS13B, EPS15L1, IDH3G, MAP1A, BPNT1, HNRNPAB, PGAP2, CA7, MOSPD1, MRAS, NOCT, NIPBL, MSANTD2, HOOK1, VRK3, SNX25, ZEB1, TPR, GATM, HDAC2, MAP2K2, GPR137B, SPAG5, TBC1D19, MLLT10, MTA2, TMEM175, CEP78, TRNT1, TMCO1, MRPS22, RNF157, AP1B1, PTPRR, USP6NL, DUSP11, CLPTM1L, LONRF2, TLE1, ATG12, DYRK1B, PAPSS2, TJP1, KCNQ4, CACNA1A, PDAP1, OARD1, MAGED1, MGME1, TDP2, PLIN3, ARFGAP1, MED15, NISCH, RNPC3, SLC12A4, GNL3, BICD2, AP2B1, SKIC2, BIRC6, NEIL2, SEL1L3, TRPM7, PLCB4, TFDP1, MAPKAP1, STK25, UNC13C, CNTNAP4, TET1, RUNDC3A, ADA, ENO2, RBM23, GGA3, OPTN, ELL2, CACNA1G, DCLK1, ADCY1, SF3B1, HNRNPL, ITGA10, CEP85L, MON2, USP11, EFHC1, BLTP1, FAM3A, PIP4K2C, PENK, MBP, DNAJC3, CEP43, PTPRF, CAMTA1, ABCA4, IQGAP1, SUCLG2, PRDX6, GALNT14, REEP5, MTMR3, NUDT13, RBMS3, ATRX, MIPOL1, GRIP2, RPL11, SHPRH, TOM1L2, RAB2A, DBNDD1, USP54, FUBP3, LRCH3, COL11A1, ST6GALNAC2, SGK1, ARV1, UBXN11, RIN2, KLC1, CHN2, COL27A1, SETD2, NFATC3, EIF4H, GREB1L, PCBP2, KDM4B, CFAP210, FGFR2, PIH1D1, PDZD2, NTHL1, MOCS1, EIF4G3, MPP3, FIP1L1, EPHA7, IFTAP, MARF1, SCP2, FARP1, GCFC2, CHD6, TPP1, KDELR2, RAF1, NOL10, PDE8A, PPCDC, HACL2, ANKRD16, DDX19B, YTHDF3, LRRCC1, MTRES1, RNF14, SMCHD1, MLLT6, FAM107A, ANKRD13A, IGHMBP2, PJA2, RAPGEF2, SZT2, SLC9A3, RPS6KB1, NREP, ACAD11, YLPM1, TENM3, P2RX6, RWDD3, SLC33A2, SUCLA2, THOC5, HMBOX1, DAB1, BAP1, NEIL1, MAP3K3, HSD17B10, SLC29A3, ARFIP2, GPAA1, MSH5, NIN, C1GALT1, PARP11, TAF15, UBR5, NALCN, TMBIM6, RBM39, RAPGEF3, DPY19L3, STX18, SWT1, PLEKHA5, TNNI3, MBD5, CCDC50, EIF4G2, ARPC4, ITGAV, TRPC1, MFSD1, XIAP, XPO7, RAP1GAP, ASPH, TPRA1, RPS24, KCNAB2, MAP6D1, SNX6, ROCK2, BTAF1, AKAP8, NCOR1, TENM4, LMBRD2, CHKB, ARRDC2, KYAT1, SMC6, SNRNP48, ZNF304, SLC25A39, TRPM6, CLCN4, FBXO11, KLHL42, MAP3K4, PCBP3, DDX46, PFKFB3
Column: zoad045_suppl_supplementary_table_s9.xlsx-Overlapped_ASGs_by_methods-ASGs_by_at_least_two_methods

Genes (126): TACC2, GOLGA4, ERICH1, EMSY, PCCA, C2CD5, TMCO6, MTMR3, NF1, USP9X, MTA1, BCAM, CEPT1, DMTN, SPATA7, FIP1L1, TRPC1, KIF21A, ADAM23, AP2A1, RHPN2, DLG1, CARMIL1, UBXN11, EIF4G3, SEL1L3, MYCBP2, MAST1, COMMD3, TEP1, SPTAN1, SLC4A5, PER3, NTAN1, FLNB, URB1, NT5C3B, UBA3, CLIP3, EWSR1, SENP6, SLTM, GIT2, TCERG1, NEO1, KYAT1, ENO2, NARF, DOCK7, WDFY3, UBR5, TSC2, KCNH4, SGIP1, RANBP3, MPV17, BIRC6, N4BP2L2, PGAP1, SMARCA1, ATP8A1, TET1, HSD17B10, PCM1, DPP7, ZMYND8, ZFAND6, SLC4A11, DLD, MON2, LRRCC1, TOP2B, PRUNE2, RAF1, CHD8, NMRAL1, PRRC2B, PRPF40B, TCF7L2, STK24, ATP6V1H, CLIP1, TJP2, PPP2R2D, CEP78, FHOD3, IQGAP1, IPO8, MAP3K3, RYR2, ZNF335, ZFX, ARRDC2, TRAPPC8, SLC4A7, NFIC, ALKBH6, SPHKAP, ABHD14B, VWA7, IDE, RBMS3, PALM2AKAP2, FXR1, NIPBL, UACA, STX18, RPN2, PUS7, SPAG5, MAP1A, PTPRS, CEP290, IMMT, CTNNAL1, SLC12A2, IFT74, TUBE1, ZNF106, HERC1, CCDC50, AGTPBP1, GARNL3, CCDC88A, RPL11, ATXN2
Column: zoad045_suppl_supplementary_table_s9.xlsx-Overlapped_ASGs_by_methods-ASGs_by_all_three_methods

Paper: PMC11502156 (part 4 of 4)
